Gene lists read by software from the paper's tables and supplementary files (Rummagene). Names were converted to human gene symbols, whatever the organism studied; row order is not kept.

Genes (17): KDM5D, UTY, PRKX, EIF1AX, RPS4Y1, DDX3Y, KDM5C, USP9Y, NLGN4X, EIF1AY, DDX3X, ZFX, ZFY, RPS4X, KDM6A, USP9X, NLGN4Y
Column: supp_gr.261248.120_Supplemental_Table_S8.xls-xyindiv_diffexp_results-Supplemental_Table_S8_Results_of_tissue-vs-tissue_differential_expression_analysis_for_X_and_Y_homologs
Caption: Supplemental Material

Genes (69): TBL1X, TMSB4X, ZFX, ZFY, TBL1Y, NLGN4Y, EIF1AY, CDY2B, KDM5C, KDM5D, PCDH11X, TSPY3, TSPY9, DDX3Y, VCY1B, DAZ3, RBMY1B, TSPY8, PRY, VCX, HSFX2, BPY2C, VCY, SOX3, RBMY1E, DAZ4, DAZ1, HSFY1, AMELY, TXLNG, NLGN4X, TGIF2LX, HSFY2, VCX3A, RPS4Y1, BPY2, RBMY1J, AMELX, RPS4Y2, PRKX, CDY1, TSPY1, DDX3X, TSPY10, BPY2B, PCDH11Y, RBMY1D, DAZ2, USP9X, SRY, VCX3B, RBMY1A1, EIF1AX, CDY2A, PRY2, TSPY2, VCX2, CDY1B, HSFX1, TSPY4, UTY, TMSB4Y, RBMY1F, TGIF2LY, RBMX, TSPYL2, USP9Y, RPS4X, KDM6A
Column: supp_gr.261248.120_Supplemental_Table_S1.xls-y_and_x_gene_list_human-Supplemental_Table_S1_MSY_genes_and_their_X-linked_homologs; supp_gr.261248.120_Supplemental_Table_S1.xls-y_and_x_gene_list_human-Unnamed_1
Caption: Supplemental Material

Genes (18): AMELX, TMSB4X, TSPYL2, RPS4X, USP9X, KDM5C, SOX3, RBMX, TXLNG, ZFX, NLGN4X, DDX3X, TGIF2LX, EIF1AX, PCDH11X, PRKX, KDM6A, TBL1X
Column: supp_gr.261248.120_Supplemental_Table_S1.xls-y_and_x_gene_list_human-Unnamed_4
Caption: Supplemental Material

Paper: PMC7370882
